Paper: PMC10788982
Gene lists read by software from the paper's tables and supplementary files (Rummagene). Names were converted to human gene symbols, whatever the organism studied; row order is not kept.

Column: 10194_2023_Article_1710.nxml-Table_2-TRP_channels
Genes (7): TRPC5, TRPV4, TRPM8, TRPA1, TRPV1, TRPM3, TRPC4
